Paper: PMC10787020
Gene lists read by software from the paper's tables and supplementary files (Rummagene). Names were converted to human gene symbols, whatever the organism studied; row order is not kept.

Column: mmc12.xlsx-Table_S12-Unnamed_1
Caption: Supplementary Table S12Differential loops and differential genes specifically identified in the saline group
Genes (27): ABCG2 ADGRV1 ARHGAP18 ATP4A BEND6 CD2AP FSTL5 GALK2 GALM HIPK3 P2RX7 RBBP8 RPS6KA3 SAA2-SAA4 SLC1A2 STX7 SYK TBC1D32 TBC1D8 TCEANC TG TK2 TOP2B TRAPPC6B UMAD1 ZAP70 ZNF451

Column: mmc13.xlsx-Table_S13-Unnamed_1
Caption: Supplementary Table S13Differential loops and differential genes specifically identified in the morphine group
Genes (58): ABCA1 ADGRG5 ATRNL1 BROX CABIN1 CASQ2 CES1 CFAP161 CFAP54 CLMP CPD CSF1R DMBT1 DNAH8 DNAH9 EYA2 FGR GPR20 HDAC4 HIPK3 ITGAM ITGB8 ITIH4 JAK2 LAMA5 LILRA2 METTL17 MYH3 NF1 NR1D2 ODAD4 PDYN PIK3R5 PIP4P2 PLCB4 PLEKHF1 PNRC2 POLR1B POLR1E RABL3 RAI14 SACK1F SLC1A2 SLC25A30 SNX29 STK36 TMEM114 TMX1 TNIK TRAPPC6B UNC13B VIT ZBTB40 ZNF267 ZNF568 ZNF626 ZNF83 ZNF845

Column: mmc6.xlsx-Table_S6-Table_S6_Change_of_genes_involved_in_the_A_to_B_compartment_switching_after_morphine_administration
Caption: Supplementary Table S6Change of genes involved in the A to B compartment switching after morphine administration
Genes (566): AADAT ABCE1 ABHD10 ABHD17C ACKR1 ACKR4 ACP3 ACTR5 ADAM33 ADCK1 ADGRF1 ADGRF4 ADI1 ADIPOQ ADISSP ADO AGA AGAP2 AIM2 ALKBH1 ALLC ALOX12B ALOX15B ALOXE3 AMOTL1 ANAPC10 ANKH ANKRD22 ANKRD27 ANKRD28 ANKRD49 ANKRD6 ANKUB1 ANXA10 AP3S1 APBA2 APEX1 ARFGEF1 ARG1 ARHGAP18 ARHGAP9 ARHGEF15 ARHGEF25 ARL5A ARNT2 ASF1A ASTE1 ATF6 ATG3 ATP5PB ATP6V0D2 ATRN AURKB AVIL B4GALNT1 BASP1 BAZ2B BORCS6 BRD10 BTD BTLA C19orf12 C3orf52 C7orf33 CACNB4 CADM3 CALU CASK CAVIN4 CCDC136 CCDC152 CCDC170 CCDC182 CCDC42 CCDC80 CCDC83 CCDC89 CCN2 CCNB1IP1 CCNE1 CD200 CD274 CD2AP CD8A CD8B CDC25B CDH17 CDK4 CEBPA CEBPG CEMIP CENPB CEP44 CEP57 CEP85L CEP89 CFAP126 CFAP161 CHST8 CIBAR1 CILK1 CLASP2 CLCC1 CLEC5A CNGB3 CNOT7 CNTNAP5 COG5 COL14A1 COLEC11 COLQ COMMD10 COMMD2 COPS5 COX7A2L COXFA4L2 CPA6 CPNE3 CPNE4 CREBZF CRTAP CSPP1 CTC1 CTDSP2 CUEDC1 CUL1 CWC15 CYP27B1 DAZL DCHS2 DCPH1 DCTN2 DDIT3 DDRGK1 DDX3X DDX60 DDX60L DENND11 DEPP1 DEPTOR DKK2 DNAJC13 DOCK8 DOCK9 DPH3 DPY19L3 DTL DTX3 DYNLL2 EAF1 ECRG4 EED EEF1AKMT3 EEIG2 EFHC1 EGFLAM EGR2 EIF2A EIF2AK3 EIF4A2 EIPR1 ELMO1 ELOVL5 EML4 ENDOD1 ENPP1 ENPP3 ENTREP2 EPX ERCC8 ERICH6 ERMP1 ERP44 ESR1 EXT1 EZH2 FAAP24 FABP1 FAM184A FAM76B FAN1 FAS FAT4 FBLL1 FBXL2 FBXO8 FBXO9 FCGR2B FHL2 FLNC FNDC7 FOXI3 FST FSTL5 GADL1 GALNT15 GARIN1B GCLC GDNF GFRA4 GHR GLI1 GLRA3 GLRB GPATCH1 GPBP1 GPR171 GPR18 GPR21 GPR22 GPR34 GPR45 GPR82 GPR87 GPSM2 GRIA2 GSTA4 GSTA5 GUCY2D HACL1 HBP1 HENMT1 HERC2 HES7 HEY1 HHIP HIKESHI HILPDA HMGN3 HPGD HSF5 HSPA12B IFI16 IFIT1 IFIT2 IFIT3 IFIT5 IGSF10 IL15 IL16 IL33 IMPDH1 INPP4B INTS7 INVS IRAK1BP1 IRF5 ITPA JMJD1C KCP KCTD15 KDM4D KDM4F KIAA1755 KIF20B KIF5A KLHL13 KNG1 KRABD2 KRCC1 L3MBTL3 LCA5 LIPA LIPJ LIPN LMNB1 LPGAT1 LPO LRAT LRP3 LRRC1 LRRC4 LTBP1 LVRN LYN LYRM2 LZTS3 MAML2 MAN1A1 MARCHF1 MARCHF3 MARCHF7 MARCHF9 MASP1 MAVS MBD6 MBNL1 MC4R MCM3 MDN1 MED12L MED23 MESD METTL1 METTL6 MFAP3L MFSD6L MGAM MICU3 MID1IP1 MKS1 MMRN1 MNDA MNS1 MOXD1 MPO MPZ MRE11 MRPL13 MRPL3 MRPS23 MRPS28 MRPS9 MSANTD3-TMEFF1 MTBP MTMR10 MTMR2 MTMR4 MYH10 MYO10 NAF1 NCK2 NDEL1 NDNF NDST4 NDUFS4 NEB NEDD4 NEK11 NEK2 NENF NIPSNAP2 NKIRAS1 NOAZFP NPHP3 NPY1R NPY5R NR1D2 NR4A3 NRBF2 NUDT16 NUPR2 NXPH4 NYX OLFML2B OPN5 OR4A15 OR4A5 OR4Q3 OS9 OSBPL10 OSGEP OTULINL OXNAD1 P2RY1 P2RY12 P2RY13 P2RY14 P3H2 PABIR1 PACC1 PANK1 PANK2 PANK3 PAQR8 PARP2 PCDH10 PCDH18 PDCD1LG2 PDCD5 PDCD6IP PDCL PDGFC PDIA4 PDP1 PEPD PER1 PFAS PGM5 PHIP PHKG1 PICALM PIK3CG PIK3R5 PIK3R6 PIP4K2C PIWIL4 PKDCC PLCL2 PLEKHF1 PLN PLRG1 PM20D2 PNP PNRC1 POP4 POU3F3 PPP1R16B PPP1R42 PPP2R5A PRDM5 PRKAR2B PRPF38B PRRT4 PRTG PTEN PTGS1 PTPRJ R3HDM2 RALGAPB RANGRF RARS1 RASGRP1 RASSF4 RBM12B RBM28 RBM46 RC3H2 REEP3 RFC4 RFTN1 RFX7 RGS9BP RHPN2 RIC1 RMDN1 RMND1 RMND5A RNASE10 RNASE4 RNF13 RNF24 RNF43 RNLS RPGR RPIA RPL26 RPL39L RRAGD RTP1 RTP4 SAMD12 SAMD3 SBSPON SDHC SELENOT SEPTIN14 SERP1 SERPINB13 SERPINB5 SERPINB8 SESN3 SH3BGRL2 SHMT2 SIAH2 SIGLEC1 SLC16A12 SLC25A24 SLC25A35 SLC30A1 SLC32A1 SLC35F1 SLC4A11 SLC4A7 SLC7A10 SLC7A9 SLC9C1 SLIRP SMYD1 SNCA SNW1 SPDYE4 SPMIP9 SPOCK3 SPRED1 SRSF1 SRSF12 SRSF8 SSBP1 ST6GAL1 ST6GAL2 STAC3 STAM2 STAMBPL1 STARD5 STK24 STPG2 STT3B STX17 STXBP3 SUCLG2 SUCNR1 SUMF2 SUPT4H1 SUSD5 SYTL2 TAGLN3 TAS2R4 TBC1D5 TCF24 TEP1 TERF1 TEX10 TEX9 TGFBR2 TGFBRAP1 TGM2 TGS1 THNSL2 THUMPD2 TJP1 TKTL2 TLL1 TM4SF1 TM4SF4 TMED7-TICAM2 TMEM107 TMEM126B TMEM178A TMEM200A TMEM67 TMEM68 TMEM72 TMPPE TMPRSS7 TNFRSF21 TNS3 TP63 TRAM1L1 TRAM2 TRAPPC12 TRIO TSFM TSHZ3 TSLIG2 TSLIG3B TSPAN31 TSPOAP1 TTC27 TTC5 UBA5 UBE2E1 UBE2J1 UBP1 UGT8 URI1 UXS1 VAMP2 VAPB VEGFC VPS37A VSTM2B WDR47 WDR88 WEE2 WWC1 XKR4 ZBTB10 ZBTB2 ZBTB26 ZBTB35 ZBTB6 ZDHHC2 ZNF22 ZNF507 ZNF713

Column: mmc7.xlsx-Table_S7-Table_S7_Change_of_genes_involved_in_the_B_to_A_compartment_switching_after_morphine_administration
Caption: Supplementary Table S7Change of genes involved in the B to A compartment switching after morphine administration
Genes (457): AASDH ABHD6 ACOT8 ACOX2 ACTL6A ADAM23 ADAMTS9 ADRA2C ADSS2 AFF2 AFM AFP AIFM1 ALG13 AMELX AMMECR1 AMOT ANAPC4 ANOS1 ANXA3 AP1S2 AREG ARHGAP36 ARHGAP5 ARHGAP6 ARL13A ARMCX1 ARMCX2 ARMCX3 ARMCX4 ARMCX6 ART3 ASB11 ASB9 ATG4A ATP10D ATP11C ATP1B4 ATP5ME ATP8A1 BEND4 BEND5 BEX2 BEX3 BMP2K BMX BST1 BTC C1GALT1C1 C1QTNF7 C1orf74 C6orf118 C8B CA5B CACNG1 CACNG4 CAMK1G CAPN6 CBLL2 CC2D2A CCDC149 CCDC158 CCNG2 CCNI CD38 CD40 CD99L2 CDH22 CDHR2 CDKL2 CDKN3 CDS1 CENPC CENPI CEP135 CETN3 CFAP20DC CFAP47 CHCHD4 CHRDL1 CLCN4 CLIC2 CLNK CLTRN CNGA1 CNIH1 CNKSR2 COL4A5 COL4A6 COMMD8 CORIN COX18 CPEB2 CPLX1 CRACD CRMP1 CSTF2 CTNNB1 CTPS2 CTSA CUL3 CUL4B CXCL1 CXCL10 CXCL2 CXCL9 CYBB DACH2 DCK DCUN1D1 DCUN1D4 DCX DGKQ DKC1 DNAAF6 DNASE1L3 DNTTIP1 DPYSL3 DRD3 DRD5 DRP2 DYTN EAPP EGLN3 EIF1B EIF4E1B ELMO2 ENOX2 ENTPD3 EPGN EPHA4 EREG ERVMER34-1 EXOC1 EYA2 F8 FAM107A FAM124B FAM199X FANCB FASTKD2 FBXL5 FBXO40 FGF13 FGFR4 FMR1 FRAS1 FRMD6 FRMPD3 FRMPD4 FRYL FYB2 G0S2 G3BP2 GAB3 GABRA3 GABRE GAK GAP43 GCH1 GK GLA GMFB GNB4 GOLGB1 GPC3 GPC4 GPR50 GPRIN1 GRPR GRSF1 HCCS HCLS1 HELZ HK3 HMX1 HOPX HS3ST1 HS6ST2 HSD11B1 HTD2 HTR2C IGFBP7 IGSF1 IGSF9B IL13RA2 IL1RAPL1 IRF6 IRS4 JAKMIP1 JAKMIP2 JCHAIN KCTD6 KDR KLF7 KLHL34 LAMB3 LAMP2 LANCL3 LDOC1 LGI2 LHFPL1 LIMCH1 LMAN2 LNX1 LRRC66 LYAR LYSMD3 MAGEB18 MAGEB2 MAGI1 MAMLD1 MAN2B2 MAOA MAOB MBLAC2 MBNL3 MBTPS2 MCF2 MCTS1 MDH1B MEIS1 MFN1 MID1 MID2 MMP9 MOB1B MORF4L2 MOSPD2 MPP1 MRFAP1 MRFAP1L1 MRPL1 MRPL44 MRPL47 MSL3 MTCP1 MTHFD2L MTM1 MTMR1 MXD3 MYL5 MYRIP NAAA NCOA5 NDUFB5 NHS NKAIN3 NMU NOA1 NOX1 NR0B1 NSD1 NSG1 NUP54 OCIAD1 OCIAD2 OCSTAMP OPCML OR14J1 OTOP1 PAICS PAK3 PAQR3 PCDH19 PCDH7 PCGF3 PCIF1 PDE10A PDE6B PDGFRA PDHB PEX5L PF4 PF4V1 PHEX PIGA PIGG PIR PLP1 PLTP PLXNA4 PNPLA4 POLA1 POLQ POLR2B PPAT PPBP PPP2R2C PRELID1 PRICKLE2 PRKAA2 PRKCA PROM1 PRPS1 PRRG3 PSMD12 PTCHD1 PXK QTRT2 RAB24 RAB39B RAB40A RAB9B RAI2 RAP2C RASGEF1B RASL11B RBBP7 RBM41 RBMX2 RBPJ RCHY1 REPS2 REST RPL14 RTL9 RTRAF RUFY3 S100G S100P SAMD4A SCAND3 SCARB2 SCFD2 SCML1 SCML2 SDAD1 SEL1L3 SEPSECS SEPTIN11 SERPINE2 SERTAD4 SGCB SHH SHROOM3 SLC10A4 SLC12A5 SLC13A3 SLC25A14 SLC25A53 SLC26A1 SLC2A10 SLC2A9 SLC30A9 SLC34A2 SLC35H1 SLC49A3 SLC4A4 SMPX SMS SNCB SNX21 SOD3 SOWAHB SOX3 SPATA18 SPATA19 SPATA25 SPINK2 SPMAP2L SPRY3 SRD5A3 SRP72 SRPX STAP1 STK26 STK32A STS STXBP5L SYAP1 SYT14 SYTL4 SYTL5 TAB3 TAF7L TAPT1 TASL TCEAL1 TCEAL4 TCEAL5 TCEAL7 TCEAL8 TCEAL9 TEC TENM1 TEX13B THAP6 TIAM1 TIMM8A TMA7 TMEM128 TMEM164 TMEM165 TMEM175 TMEM31 TMEM33 TMEM35A TMLHE TMX1 TNMD TNNC2 TRAF3IP3 TRIM27 TRMT2B TRPC5 TSC22D3 TSPAN17 TSPAN6 TXK TXLNG UBA6 UCHL1 UIMC1 UNC5A USO1 USP13 USP46 UTP25 UTP3 VBP1 VEGFD VMA21 VSIG1 WDFY1 WDFY3 WDHD1 WDR1 WFDC10A WFDC2 WFDC3 WFS1 WWC3 XK ZAR1 ZBED11 ZBTB18 ZBTB20 ZBTB49 ZCCHC4 ZDBF2 ZIC3 ZMYND8 ZNF141 ZNF280C ZNF311 ZNF334 ZNF335 ZNF346 ZNF518B ZNF619 ZNF620 ZNF621 ZNF639 ZNF721 ZNF732 ZSWIM1
